Gene lists read by software from the paper's tables and supplementary files (Rummagene). Names were converted to human gene symbols, whatever the organism studied; row order is not kept.

Genes (16): FAU, RPS13, RPS15, RPS16, RPS17, RPS18, RPS19, RPS20, RPS21, RPS23, RPS24, RPS25, RPS26, RPS27, RPS28, RPS29
Column: 12863_2015_240_MOESM1_ESM.xls-Samples-MECP2_e2_DNA_sequences_used_for_analysis_of_selection

Paper: PMC4493987
